Paper: PMC10797697
Source: Rummagene, which extracts columns of genes from supplementary tables. Genes are given as human symbols even where the study used another organism, and not in the table's order.

Column: ijbsv20p0916s3.xlsx-Gene_list-Unnamed_1
Genes (761): AAMDC ABCC10 ABCC5 ABCF2 ABHD15 ABHD17A ABL1 ABLIM1 ACTR1A ACTR3C ADAMTS1 ADAMTS15 ADARB1 ADCK2 ADGRA3 ADGRL1 ADGRL2 ADNP2 ADPGK ADRA2C AEN AGFG2 AGRN AHDC1 AHRR AJUBA AKAP8 AKT1S1 AKT2 ALPK1 ALS2CL ALYREF ANAPC16 ANAPC4 ANKRD11 ANKS1A AP1AR AP2A2 AP5M1 ARAF ARF3 ARFRP1 ARHGAP17 ARHGAP29 ARHGAP45 ARL4C ASNSD1 ASPH ASXL1 ATG2A ATOH8 ATP1B1 ATP2B4 ATP6V0B ATPAF1 ATXN1 ATXN2L ATXN7 AXIN1 B3GNT9 BAHD1 BCAR1 BCL7C BCL9L BDH1 BEST1 BET1L BICD1 BIRC5 BOD1 BRD1 BRSK2 BTBD1 BTBD6 BTN3A3 C14orf132 C1R C1orf35 C21orf58 C2orf15 C9orf40 CABYR CAMSAP3 CAP1 CAPN15 CAPNS1 CCDC106 CCDC107 CCDC12 CCDC15 CCDC40 CCDC71 CCDC71L CCDC92 CCL28 CD151 CDC25B CDC34 CDC42BPA CDC42BPB CDK10 CDK11A CDK16 CDK9 CDKN2A CDKN2C CDR2 CDT1 CELSR1 CELSR3 CENPV CEP104 CEP128 CEP162 CFAP410 CFAP57 CFAP73 CGREF1 CHDH CHERP CHTF18 CIDEB CKB CLCF1 CLCN7 CLPTM1 CLPTM1L CLSPN CMIP CMTM1 CNOT11 COL12A1 COL5A1 COL7A1 COMMD5 COPE CPLANE1 CPSF4 CREBBP CRK CRTC3 CSNK1D CSNK1G2 CSNK2A2 CSPG4 CSRNP1 CTBP2 CTCF CUL2 CUL3 CXCL16 CXXC5 DAB2IP DAGLB DBNDD1 DCUN1D1 DDX28 DDX51 DENND4B DFFA DHFR DHX33 DIAPH1 DIO2 DIS3L DLG5 DMWD DND1 DNMT3A DNTTIP1 DPP7 DRC4 DSN1 DTL DUSP28 ECE1 EEF1D EFHD2 EGLN1 EHBP1L1 ELAVL1 ELOC EMC1 EMC10 EMSY ENAH ENG ENTPD1 ENTPD6 EPB41 EPHA4 EPM2AIP1 EPS8L2 ERCC2 ERCC4 ESRRA ETF1 EXOC7 EXPH5 EXT2 EYA3 FAM120A FAM135A FAM168A FAM177A1 FAM20C FAM222B FAM43B FAM89B FBH1 FBRSL1 FBXL18 FBXL19 FBXL5 FBXO21 FBXO31 FBXO34 FBXO44 FBXO7 FEM1A FGD4 FGD6 FGFRL1 FHOD3 FIZ1 FKRP FLAD1 FMC1-LUC7L2 FMNL2 FOXE1 FOXK1 FOXO6 FSTL3 FXR2 FXYD5 GABARAPL2 GABPB2 GATA6 GATAD1 GEMIN4 GGPS1 GID8 GIPC1 GJA1 GMEB2 GMPPB GNA12 GNB2 GPATCH3 GPRASP2 GPRIN1 GPSM2 GPX4 GSE1 GTF2E1 GTF2E2 GTF2F1 GTF3C4 GUCD1 GYS1 H1-4 H6PD HADHA HDGF HDGFL3 HEATR3 HEATR5A HIVEP3 HLA-B HLA-C HMCES HNRNPLL HOXB4 HOXB8 HOXC11 HPS6 HRH1 HSPA1B HYCC1 HYI IFFO2 IGSF10 IL20RB ING1 INIP INPPL1 INTS11 IQSEC1 IRS1 ISYNA1 ITGA5 ITPKB JADE1 JMJD6 KANK2 KATNIP KBTBD6 KCNN4 KCTD2 KCTD3 KCTD6 KDELR1 KHDRBS1 KIAA0825 KIAA1217 KIAA1958 KIF3C KIF5B KIF7 KITLG KLF2 KLHL17 KLHL23 KLHL26 KRABD4 L3MBTL3 LACC1 LAMC1 LAMP1 LARP4B LGMN LIG1 LMNA LMO4 LONP1 LOXL2 LRFN4 LRP6 LRRC14 LRRC24 LRWD1 LTB4R2 LTBP3 LTBP4 MAB21L2 MAML1 MANEAL MAP1S MAP2K2 MAP2K3 MAP2K7 MAP7D2 MAPK8IP3 MARCHF9 MARS2 MARVELD1 MAST4 MATCAP1 MAZ MB21D2 MBD1 MC1R MCCC1 MCM2 MCMBP MCMDC2 MED17 MEMO1 MEPCE MEX3C MEX3D MFSD12 MGA MGAT1 MGAT4B MGMT MIB2 MICAL3 MIDEAS MIX23 MKNK2 MLLT1 MLXIP MMP15 MMRN2 MOCOS MPZL1 MRPL30 MRPS2 MRTFB MTA1 MTA3 MTCL1 MTCL2 MTMR12 MTRFR MUC16 MXD3 MXI1 MYH3 NAA60 NANOS1 NARF NCKAP1 NCOA3 NCOA5 NCOR2 NDUFV3 NEU3 NFATC3 NFE2L1 NIBAN2 NICOL1 NIPA1 NISCH NLGN2 NMNAT1 NOL9 NOP14 NOTCH3 NOXO1 NPEPL1 NPLOC4 NPRL3 NR1I3 NR2C2 NR5A2 NSD2 NSMF NTHL1 NTMT1 NUAK1 NUDT16L1 NUP214 NUP43 NUP62 NUTM2G NXF1 ODC1 OS9 OSBPL11 OTUD3 P2RY11 PABPC4 PALM2AKAP2 PAXX PCDH7 PCDH9 PCGF3 PCNT PCNX2 PDPK1 PDXDC1 PEDS1 PER2 PEX11A PEX6 PHACTR4 PHETA1 PHF10 PIAS4 PIGQ PIK3R1 PIP5K1C PITHD1 PITPNA PITRM1 PITX1 PKD1 PKMYT1 PLA2G4B PMEPA1 PMM2 PMS1 POC1A PODXL POLA2 POLD1 POLR1B PPHLN1 PPM1A PPP1R3B PPP2R5C PPP2R5D PPP6R1 PPRC1 PRICKLE1 PRKACA PRKAR2A PRKD2 PRKX PROSER2 PRPF19 PRR12 PRR7 PRRC2B PSMD9 PTCD1 PTGES3 PTPRA PTPRF PTPRS PWP2 RAB11B RAB3IP RAB40C RAC1 RAD50 RAI1 RALB RANBP10 RAP1A RAPH1 RARG RASA1 RAVER2 RBBP4 RBM42 RBM4B RCAN1 RCC1 RCE1 RCOR1 RELA REPIN1 RERE REXO2 RFX7 RHOT2 RIC1 RIN3 RIPK4 RND3 RNF10 RNF111 RNF126 RNF135 RPGR RPP14 RPP25 RPS2 RPS21 RPS6KA3 RPUSD2 RPUSD3 RREB1 RRP36 RRP7A RRP9 RTL10 RTL6 RTN3 RTN4 RUFY3 RUNX1 S100P SALL4 SAMD11 SAPCD2 SART3 SBF1 SBNO2 SCARB1 SDF4 SEC24C SEPHS1 SERTAD1 SF3B5 SFPQ SGMS2 SGTB SH2B1 SH2D3A SH3BP4 SH3GL1 SH3KBP1 SH3PXD2B SHISAL1 SIK1 SIX5 SKI SKIDA1 SLC16A3 SLC16A5 SLC1A5 SLC23A2 SLC25A29 SLC2A4RG SLC35B4 SLC39A10 SLC52A3 SMAD4 SMAD7 SMPD1 SMPD4 SNCG SNF8 SNX18 SNX27 SNX29 SORBS3 SOX2 SP3 SPCS3 SPON2 SPPL3 SPTBN2 SRM SRRM2 SSBP3 SSBP4 SSX2IP ST3GAL2 ST3GAL3 STAB1 STAG1 STEEP1 STK11 STK32C STK40 STOM STOX2 STRN3 STX2 SUB1 SURF2 SYT12 TAF1C TALDO1 TAOK1 TAOK2 TASOR2 TBC1D10B TBC1D17 TBC1D20 TBCEL TBL1X TBL1XR1 TCAP TCEA2 TCF20 TCF3 TCF7 TCF7L1 TCTA TEF TELO2 TENM2 TFAP2A TFCP2 THAP3 THRA TIGD6 TIMM10 TINF2 TK2 TMED8 TMEM129 TMEM132A TMEM17 TMEM250 TMEM259 TMEM33 TMEM81 TMF1 TNFAIP2 TNFAIP8 TNK2 TNRC6B TNS2 TONSL TOP2B TOP6BL TOR4A TPM1 TRIM28 TRIO TRIOBP TSC22D1 TTC19 TTC4 TXNDC11 TXNL4A TYW1 UBE2I UBE2R2 UBFD1 UBP1 UBTF UGGT1 UPF1 UQCC4 URB1 USP14 USP19 USP32 USP7 USP9X VASN VAT1 VEGFA VOPP1 WDR26 WDR55 WDR82 WDR90 WRNIP1 WWC2 WWP2 XPOT YAP1 YBX3 YIPF3 YTHDF2 YY1 ZACN ZBTB10 ZBTB38 ZBTB40 ZBTB46 ZBTB49 ZC3H12C ZCCHC14 ZDBF2 ZFHX4 ZFP64 ZFPM1 ZFTRAF1 ZFX ZFYVE16 ZFYVE19 ZNF101 ZNF142 ZNF160 ZNF202 ZNF263 ZNF282 ZNF3 ZNF302 ZNF324B ZNF397 ZNF440 ZNF441 ZNF445 ZNF460 ZNF48 ZNF543 ZNF562 ZNF592 ZNF608 ZNF649 ZNF669 ZNF672 ZNF687 ZNF692 ZNF74 ZNF746 ZNF780B ZNF783 ZNF787 ZNF79 ZNF836 ZNF839 ZNF850 ZNF865 ZNRD2 ZRSR2 ZSCAN20 ZSWIM6 ZXDC ZZEF1

Column: ijbsv20p0916s3.xlsx-Gene_list-Unnamed_3
Genes (107): ABL1 ABLIM1 ADAMTS1 ADARB1 ADNP2 AHDC1 AHRR ANKRD11 ANKS1A ATP2B4 ATXN2L BCL9L BRD1 CDC42BPA CDC42BPB CELSR1 COL12A1 CREBBP CRTC3 CTBP2 DAB2IP DIAPH1 DIS3L DLG5 ENAH EPB41 EXPH5 EXT2 FAM168A FBXO21 FBXO34 FGD4 FGD6 FOXE1 FOXK1 GNA12 GSE1 IQSEC1 KANK2 KATNIP KIAA1217 KIAA1958 KIF7 LAMC1 LRP6 MAML1 MGA MICAL3 MIDEAS MRTFB NCKAP1 NCOA3 NCOR2 NR2C2 NUP214 PDPK1 PDXDC1 PER2 PHACTR4 PIK3R1 PITPNA PODXL POLR1B PPP6R1 PRR12 PTPRA PTPRF RAI1 RALB RARG RCOR1 REPIN1 RERE RFX7 RNF111 RREB1 SEC24C SH3BP4 SH3PXD2B SHISAL1 SKI SLC23A2 SNX27 SNX29 SP3 SRRM2 STX2 TAOK1 TBL1X TCF20 TNFAIP2 TNRC6B TPM1 TRIO TYW1 UBTF UPF1 USP7 WWC2 WWP2 ZCCHC14 ZFP64 ZNF142 ZNF592 ZNF746 ZSWIM6 ZZEF1
